Paper: PMC6004566
Gene lists read by software from the paper's tables and supplementary files (Rummagene). Names were converted to human gene symbols, whatever the organism studied; row order is not kept.

Column: ml8b00191_si_002.xlsx-SW620_CM_-_SH_Filter-Unnamed_1
Caption: ml8b00191_si_002.xlsx
Genes (39): APEH, DPP9, ACOT2, SEC23IP, PRCP, PLA1A, OVCA2, RBBP9, LIPC, C1RL, ABHD10, PPME1, ESD, CPVL, DPP8, BCHE, IAH1, KLK6, PAFAH1B3, PLA2G15, PREPL, PAFAH1B2, ACHE, ABHD14B, PREP, AFMID, LYPLA1, HTRA1, FASN, CES2, NCEH1, PPT2, LYPLA2, LIPA, NOTUM, FAP, DPP7, ABHD11, LYPLAL1

Column: ml8b00191_si_002.xlsx-SW620_cells_-_SH_Filter-Unnamed_1
Caption: ml8b00191_si_002.xlsx
Genes (60): ABHD2, LIPA, PARL, PNPLA6, CPVL, PAFAH2, CES1, DAGLB, PAFAH1B3, PNPLA8, ABHD16A, PNPLA4, ABHD17A, ABHD4, FAAH, DPP7, ABHD13, APEH, LIPE, PREP, LYPLA1, ABHD12B, BCHE, PPME1, KLK6, AFMID, DPP8, DPP9, RBBP9, PLA2G15, TEX30, PPT2, ABHD6, AIG1, OVCA2, CTSA, FAAH2, NOTUM, CES3, TPP2, PREPL, SCPEP1, ABHD17B, ABHD12, FASN, ACOT2, ESD, ABHD3, LIPC, LYPLA2, IAH1, LYPLAL1, CES2, DPP4, NCEH1, ABHD11, ABHD10, ABHD17C, PRCP, PAFAH1B2

Column: ml8b00191_si_002.xlsx-ABC99_10_µM_vs_CM_Rep_1-symbol
Caption: ml8b00191_si_002.xlsx
Genes (165): CCT8, SFN, DSP, SRSF1, ACOT2, PSMB1, DPP7, TUBA1A, F2, RACK1, UBA52, H1-5, DPP9, ALB, SRSF7, CPVL, PLA2G7, ABHD14A, PAM, AFMID, DPP8, SLC16A3, MIF, KRT2, PCSK9, PKM, ENO1, H1-3, SRRM1, CLIC1, C1RL, ESD, PAFAH1B3, PSMB7, EEF2, ACTN1, GAPDH, RCC2, SNRPD1, TPI1, ACTN4, SEC23IP, SYNCRIP, RPL4, SLC2A1, PARK7, RBBP9, DPP4, HSP90AA1, SRSF6, PSMB8, LYPLAL1, THBS1, LDHA, SRSF3, KRT5, A2M, KRT3, ISOC1, NOTUM, RPL7A, KLK6, YWHAE, SUB1, TGFBI, FGF19, GSTP1, SRSF4, PPIA, PLA2G15, UBA1, PSMB2, RPL3, APEH, PCCA, CTSA, NCEH1, PGK1, APP, PCNA, PZP, TPP2, AZGP1, ACHE, PSMA7, CES2, PPT2, PSMB5, BCHE, TUBB, LYPLA1, PREP, KRT16, QSOX1, TP53I3, KRT14, UBC, U2SURP, PSMB4, AKR1C3, LDHB, ABHD14B, HLA-C, PREPL, KRT17, MBTPS1, H1-2, ACTA1, KRT9, PC, LIPC, PRCP, ACTB, TUBA4A, LGALS3BP, H1-4, GSTO1, PRDX1, ABHD11, LUC7L2, FASN, HTRA1, ACACA, KRT6A, PSMA6, C1orf94, PLA1A, SFRP5, PRSS22, OVCA2, YWHAZ, LYPLA2, PAFAH1B2, LIPA, SERPINE2, SEMA3A, KPRP, KRT10, TUBB4B, MCCC1, SRSF2, RPS27A, SRRM2, PFN1, GGH, HNRNPD, FGFRL1, PEBP1, KRT1, ABHD10, EEF1A1, HSPA8, RNPS1, FAP, BTD, NUCLEOLIN, HSP90AB1, TIMP2, KRT72, TIMP1, PPME1, RPL6, HBA2, IAH1, HLCS

Column: ml8b00191_si_002.xlsx-ABC99_10_µM_vs_CM_Rep_2-symbol
Caption: ml8b00191_si_002.xlsx
Genes (623): H3-5, HYOU1, LGALS1, HNRNPR, LIPC, OVCA2, H2BC26, CANT1, PDXK, ATP6AP1, HSPG2, KRT18, PFN1, DSTN, AARS1, SSB, MBTPS1, ACTA2, DSP, TUBA4A, USP39, SLC7A5, CLEC11A, RPS17, EIF2S3, SERPINB12, VGF, GGH, RPS3A, APOA1, H2AJ, IDE, VTN, DPYSL3, BZW2, VIM, FLG2, SRSF1, ENDOD1, PCCA, YWHAQ, SDF4, BUB3, TALDO1, PSMA7, PRDX2, TUBB3, ARF1, HLCS, SLC39A10, PGD, KRT80, CAND1, KRT17, ENO2, DDX21, CD109, TP53I3, IPO5, KPNA2, MDH2, TCP1, HNRNPK, S100A11, GSTP1, ADSS2, KRT79, MTAP, PCBP2, TGFBI, ST13, RPL34, ABHD14A, PLEC, PFDN5, WDR1, EWSR1, TUBB4B, PTBP1, APEH, TINAGL1, PAFAH1B2, FKBP3, PREP, TARS1, COL18A1, PRCP, PDIA3, DPP3, SDCBP, IGFBP4, TUBA1A, MAN1A1, ESD, MET, KRT5, ABHD14B, DSG1, YWHAB, RPL18, PRSS3, TNPO1, AK2, RPL27A, RBMX, CS, ACTBL2, SHMT2, TLN1, HSPA8, QSOX1, AFMID, ARF4, TGM3, TRA2B, EZR, SEC23IP, H1-4, PSAT1, TUBB2B, LUC7L2, FAH, PPIA, PSMB4, DDB1, RPL21, SNRPA, PLD3, CDC37, CCT7, SERPINB6, APEX1, GLRX3, PAICS, EPHA2, C1RL, AHSG, RPS11, HMGB3, LDLR, CORO1C, DARS1, PSMA1, AP2A1, GC, SRRM1, FAM3C, CTSC, ANXA1, H3C12, ALB, PLOD3, CARS1, ZRANB2, TAGLN2, DPP7, IPO7, MINPP1, PSMB8, YWHAG, YWHAE, FAAH, RARRES2, CLSTN1, NOTUM, F2, TUBA8, TIMP2, RPS12, SYNCRIP, GPC4, USP5, PSMA6, RPL32, PLTP, LYPLA2, C3, KPRP, PPP2R1A, NEO1, ACHE, SRSF4, RHOA, MDH1, PPIB, RBBP9, G6PD, GANAB, AKR1C3, MYH9, FGF19, HSPA4, CCT8, ACACA, ARG1, FLNB, CTNNB1, EIF3A, DSC1, S100A4, KRT14, RBM39, AP2B1, TRA2A, OTUB1, RARS1, ACTB, BTD, DAZAP1, HNRNPL, SLC3A2, PFKP, RAB1B, KARS1, H2AC25, SIAE, EIF5AL1, HSPH1, BAIAP2, RPS2, HNRNPA1, ERVMER34-1, SFPQ, CLIC1, KRT1, LTBP3, BCLAF1, SLC16A1, APP, HLA-A, ECM1, GLOD4, H3-3B, LTF, RPS9, CYTL1, C2orf69, GDI2, KPNB1, HTRA1, PYGB, PARP1, SMOC2, PRSS1, LYPLAL1, RPLP2, H2AX, PARK7, HLA-C, PTPRK, FSCN1, CES2, RPL29, RAN, GALNT7, MIF, EIF3L, NPEPPS, KRT19, PCSK5, NID1, FUBP1, ELAVL1, HNRNPAB, KRT10, EEF1G, RUVBL1, PAM, PRPF40A, PA2G4, H2AC17, SF3A3, AP1G1, UBA2, H2AZ1, CTSD, CPVL, DPP9, CCT5, NME2, GFPT1, CCT3, NAP1L1, PZP, LFNG, SERPINA7, AFP, NUCB2, OAF, SND1, TPT1, GPC1, CDH1, KRT3, GSPT1, GPI, TPM3, CXCL1, NUDC, COPG1, EIF4G1, FAP, SSRP1, CTNNA1, AGRN, PPT2, SERPINI1, AHCY, RACK1, SRSF2, RRM1, RPS19, INHBB, RPS3, VAT1, UBE2N, LTA4H, ILF2, HAT1, SERBP1, GSS, PKM, ANXA2, SGTA, PDCD6IP, RBP1, VCP, RPA1, LRP1, VIL1, SRSF11, PPME1, HSP90B1, SPON2, PSMB2, KRT2, PCNA, NME1, ITPA, SRSF3, SERPINF1, CCT2, DNAJC3, SF3B3, CFL1, GLA, RPS4X, H1-2, IQGAP1, HNRNPA3, ACOT2, CST3, GSTO1, ALDOA, ILF3, LDHB, AFM, CTSA, HPRT1, EIF3CL, PGLS, PSMB1, XRCC6, CTPS1, CHGB, SNRNP70, LCP1, ACOT7, H3-4, H2AZ2, H2BC21, HMGB2, DHX9, PSME2, BSG, ACLY, PSMB7, FLNA, HNRNPF, SAR1A, RPS8, PGK1, ENO3, SEMA3A, TXN, TGM1, SMS, ARF3, NCEH1, H1-0, BCHE, KLK10, UBA1, CHID1, SERPINB3, ABHD10, PLS3, PSMD11, CLTC, GAPDH, IGFBP6, TUBB, KLK6, PSMB6, RPSA2, NUCLEOLIN, CHGA, H2AC20, ARPC3, KPLCE, PRDX6, HSPA1B, PSME1, DPYSL2, CD9, ARCN1, HEXA, SFRP5, KRT8, ANP32A, RPL7, HNRNPH1, XRCC5, FDPS, PSMB9, PPT1, KRT15, ASS1, EIF5A2, PSMA5, RPL12, PAFAH1B3, SLC1A5, HNRNPD, IAH1, SRRM2, MSN, TXNDC17, ATP1A1, RPS27A, TNC, PAFAH2, HSP90AB1, NPM1, PREPL, HFE, PABPC1, KRT6A, JUP, PRSS2, AP1B1, FGFRL1, RBM8A, YWHAZ, ENO1, GSR, FASN, DDX39B, ACTN1, HRNR, SUB1, CHST11, PLS1, PSMB3, KRT9, HNRNPA2B1, ACTR3, EIF4A3, RNPS1, RCC1, ABHD17B, KRT75, ATIC, HNRNPC, ANXA4, ARHGDIA, MSLN, SPINT1, SRSF6, HBB, ECHS1, LIPA, NHERF1, SORT1, CSE1L, CAPZB, RPL6, FN1, KRT13, FARSB, NAMPT, TIMP1, FUCA2, LDHA, KRT78, ROBO1, ACP6, LYPLA1, RPS6, RPLP0, STRAP, DUT, SPTBN1, EPCAM, VCL, TPP2, ASNS, TPM4, HSPD1, STIP1, XPNPEP1, FABP5, SEC24C, DNAJB11, G3BP1, CEMIP, SCG2, H4C16, STC2, CCT6A, OLA1, CAP1, GBA1, RPL5, ACTA1, DPP4, PLA2G15, SERPINE2, LYZ, SERPINB1, PNP, PKP1, H1-3, ATP6V1B2, TKT, DCTPP1, CCT4, AZGP1, HSP90AA1, EIF5, CXCL8, MCCC1, NLN, HNRNPDL, QDPR, LUM, RPS5, SRSF7, EEF1B2, PSMA4, ADK, SORD, H1-5, PSMB5, PEBP1, PSPH, SNRNP200, RPS16, PLA1A, PC, PPA1, U2AF2, ANP32B, XPO1, PCSK9, EEF2, HMGB1, FKBP4, KRT77, NQO1, EEF1D, PRF1, VWA2, SPTAN1, TFRC, SLC16A3, LGALS3BP, API5, PGAM1, H2AC1, DAG1, RUVBL2, ANXA3, TPM2, XRN2, PRMT1, PCBP1, A2M, COL6A1, RPL4, GAS6, ACTN4, ISOC1, CLU, HSPA1L, HSPA5, EIF4B, ABHD12, EIF4A1, SFN, CHST14, MMP19, CDC42, SCG3, HBD, IDH1, PRDX1, RPL19, PSMA3, NONO, THBS1, TPI1, TGFB1, CD81, RPL3, YWHAH, EEF1A1, PYGL, SERPINA1, DPP8, HLA-B, ABHD11, KRT16

Column: ml8b00191_si_002.xlsx-ABC99_0_5_µM_vs_CM_Rep_1-symbol
Caption: ml8b00191_si_002.xlsx
Genes (152): ISOC1, C1RL, DPP4, SNRPB, KRT9, KRT5, TUBB, H1-4, LYPLAL1, ACACA, KRT17, LGALS3BP, EEF1G, RPL6, KRT6A, SLC16A3, ALB, TGFBI, PREPL, EEF1A1, KRT3, ACTA2, ACTB, TUBA4A, PLA1A, SRSF2, LCP1, PCSK9, AZGP1, SRRM2, LYPLA1, RPL4, DPP9, PREP, SRSF3, ESD, PPIA, PSMA6, YWHAE, SRSF7, TRA2B, ENO1, PPT2, ABHD10, RPS27A, LUC7L2, KRT16, ACTN4, EEF2, PSMB2, PPME1, CES2, ALDOA, ACTN1, RBBP9, ACHE, NCEH1, PKM, SLC2A1, STC2, BCHE, FGF19, SEMA3A, KRT1, QSOX1, PLAU, TIMP1, ZRANB2, F2, DSP, A2M, LDHB, PLA2G15, DEK, UBA52, SERPINE2, PARK7, U2SURP, GATD3, PRDX1, OVCA2, KRT10, HSP90AB1, PCCA, NOTUM, GSTO1, SNRPN, RPS6, TUBA1A, PAFAH1B3, UBC, LYPLA2, SFRP5, GGH, KLK6, PAFAH1B2, SEC23IP, AKR1C3, ABHD14A, SRSF6, KRT14, ACOT2, TPI1, PFN1, H1-2, HSPA8, PSMB7, RPL5, PRCP, KRT2, DPP7, IAH1, CFL1, PSMB1, MBTPS1, HTRA1, PSMB8, SRSF1, PC, BTD, LIPA, ABHD11, PZP, APP, H1-5, CTSA, KRT13, SFN, SNRNP70, NUCLEOLIN, FAP, HSP90AA1, FASN, B2M, SRRM1, JUP, GAPDH, GSTP1, PSMB5, TUBB4B, TP53I3, APEH, CPVL, ABHD14B, SRSF4, DPP8, LDHA, AFMID, PAM, H1-3, LIPC, ACTA1

Column: ml8b00191_si_002.xlsx-ABC99_0_5_µM_vs_CM_Rep_2-symbol
Caption: ml8b00191_si_002.xlsx
Genes (609): EIF4A1, PYGB, SLC3A2, DDX17, YWHAE, SFPQ, HPRT1, RAB7A, COL4A1, APIP, AP1G1, VPS35, KRT75, SRSF3, ADAMTSL2, CAPZB, RPS4X, CARS1, VWA1, ACHE, SERPINC1, SPTBN1, MDH2, RPL13A, PARK7, RBP1, DAG1, EEF1A2, NCEH1, TUBA1A, STRAP, FUCA2, PSMA1, DHX15, ARPC4, KLK6, ANP32A, KRT86, GSTP1, EEF1D, PCSK9, EIF2A, F2, RUVBL2, SDCBP, MYH10, H1-0, PLD3, KRT6A, EIF3L, PSMA6, ADSS2, JUP, TINAGL1, VWA2, NUDC, GPC1, ACTN4, KRT5, HSPA4L, RPS6, FAP, PTPRF, MYH9, H2BC18, SERPINE2, CCT8, GDI1, MSN, PABPC1, GLA, DYNC1H1, PC, DDX39A, SND1, MYL12B, CLTC, PCCA, SCG2, STIP1, CHGB, DHX9, YWHAH, PGAM1, MET, ACTR2, DPP4, HSP90AA1, TARS1, HLA-C, BCLAF1, A2M, FAM3C, ARHGDIA, HNRNPA1, PREPL, APOA1, AHCY, ARPC5, PRPF19, PNP, VIL1, TKT, CST3, PLS1, PSMA7, TRA2B, LGALS1, GALNT7, KRT14, RAN, RBBP9, GSS, CCT5, RPL19, SIAE, KRT1, RAC3, HLA-A, LDLR, LIPC, UBA52, ABHD14A, KRT31, PRKCSH, CTNNA1, IPO5, EEF1B2, CFL2, TGFBI, BCHE, ANXA2, KRT36, TUBA4A, GNAI2, HNRNPH1, TGFB1, FLNA, LDHB, PPIB, HMGB1, SRRM2, FAH, SRSF6, EIF3A, H2BC14, MMP19, PRDX6, RPL7, ALDOA, SLC16A1, ABHD11, RPS5, ARF3, PCSK5, F10, TPT1, RBBP4, HSPD1, NAP1L1, LIPA, GFPT1, TLN1, GAA, APRT, COPB1, H1-3, PSAT1, CTPS1, UBA1, PAM, MBTPS1, HNRNPA2B1, ACOT2, CBX3, TPM4, SNRNP70, RPS16, AZGP1, NME1, LDHA, DDX42, QDPR, IDE, IGFBP2, EIF3CL, VCL, C1RL, EIF3E, PSMC6, ENO1, DDB1, AFP, PAFAH1B3, HARS1, FKBP4, EPCAM, LYPLA2, P4HB, RPS27A, HCFC1, ANXA11, ACTB, AP2B1, HLCS, EEF2, XRCC6, GSTO1, LCP1, MAN1A1, NPM1, TXN, THOP1, RCC2, KRT10, SEPHS1, GSR, NID1, SRSF7, UBE2I, MIF, VGF, SHMT2, HSPA1L, YWHAB, OLA1, LFNG, OVCA2, ANP32B, HNRNPF, RCC1, EFHD2, LTBP3, GC, RPL32, MTHFD1, THBS1, CTNNB1, RPL7A, COL6A1, MDH1, PCBP2, CANT1, ATP6AP1, LMNB1, TFRC, GDI2, HNRNPL, EPHA2, RPS19, ROBO1, ARPC2, NUCB2, CORO1C, PREP, AARS1, PDCD6IP, SET, PSMB3, LTF, EPHB2, MCM2, SRSF4, KRT13, BSG, SNRPE, EIF4G1, PCBP1, EIF5AL1, APP, STC2, SLC1A5, CCT2, EIF3B, PAICS, RPL34, ALB, EIF2S1, DDX21, INHBB, NUCLEOLIN, SLC16A3, SORD, TXNDC17, PSMC2, PTK7, TP53I3, SSB, RPL5, UBE2N, PSMA2, GLOD4, PAFAH1B2, PGK1, SEMA3A, RPA1, HNRNPK, CEMIP, NPEPPS, PSME3, GNPDA1, RPL13, FSCN1, RPLP0, AHSG, RPL4, LYPLAL1, AGRN, BTD, ILF2, LUC7L3, SF3B1, ACOT7, H2BC13, KRT18, COPG1, PSMB4, HSP90B1, XPO1, KRT2, PLA1A, LUM, NASP, PSMB5, DARS1, LYPLA1, KIF23, COL18A1, SPINT1, ABHD14B, H2BC12L, HNRNPA3, ERH, ACTA1, IARS1, DPP8, EIF3H, EIF4A3, CPVL, PPIA, TUBB4B, FLNB, HSPG2, FDPS, TPM3, DDX39B, C3, ADAM10, SLC39A10, MAT2A, MTPN, ANXA5, SCG3, LARS1, LMNA, CES2, PPA1, TCP1, DPYSL3, ASNS, PDIA4, HSPA1B, NAMPT, HAT1, BZW2, HSPH1, UGP2, KRT8, PLA2G15, PRMT1, ITIH2, FABP5, LUC7L2, BAIAP2, PSMB7, GPI, TWF2, ABHD10, HNRNPD, CCT4, SERPINF1, XRCC5, ACTA2, TPI1, RPSA2, CHGA, GSPT1, IAH1, PFKM, AKR1C3, DPP7, COMP, MDK, PTBP1, CFL1, RPLP2, LASP1, CHID1, HSPA8, YWHAQ, CD9, NUMA1, SEC23IP, KRT16, TNPO1, IGF2R, TALDO1, HSPA5, TNS4, SIL1, AP1B1, HTRA1, ERVMER34-1, ACTN1, RUVBL1, ACLY, TUBB, PA2G4, BUB3, CDH1, RAC1, CLIC1, IQGAP1, ECHS1, TIMP1, AFM, PPP2R1A, CSE1L, PSMB2, HSPA6, PRDX1, SPTAN1, PSMA4, TNC, FGF19, GAPDH, H1-5, U2AF2, MTAP, YWHAG, KRT33A, TIMP2, EIF4A2, CLU, CAPRIN1, PLTP, SERPINA1, WDR1, VCP, ESD, SFRP5, OTUB1, TAGLN2, AFMID, PDIA3, PITPNB, HRNR, CTSC, IGFBP4, CLSTN1, KRT3, PEBP1, RHOA, RARS1, GANAB, GBA1, PAFAH2, ISOC1, ENO2, TUBA8, KRT19, ST13, S100A4, HNRNPAB, RACK1, TUBB3, SERBP1, ARPC4-TTLL3, RPL27A, AK2, PLS3, THBS4, CDC42, SF3B3, NHERF1, HBA2, OSBP, NOTUM, YWHAZ, TPP2, FUBP1, PTPRK, RPL6, CCT7, EIF2S3, DPP9, CAND1, GGH, PRCP, HNRNPC, CEL, CD81, PLEC, ATP1A1, HMGCS1, SRSF2, FASN, ACTR3, RBM39, SERPINI1, EEF1A1, APEH, CAP1, GAS6, PRSS2, PFN1, HSPA4, PGD, NUDT5, API5, THBS3, SPON2, GPC4, HNRNPR, KRT85, EZR, CTNND1, FARSB, RPL12, H4C16, ACACA, TRA2A, IDH1, TIGAR, PSMB8, SLC7A5, GATD3, ANXA3, CCT6A, PSMB6, SFN, ARF5, DPP3, GLRX3, ILF3, DUT, LTA4H, ALDOC, SGTA, NLN, KRT35, CYTL1, EEF1G, SORL1, LGALS3BP, PSME2, ATIC, SORT1, CHST14, DPYSL2, SAE1, AK1, MSLN, PRDX2, CLEC11A, PSMB1, QSOX1, ARF1, KPNB1, PSME1, SRRM1, RPS12, PPME1, VIM, DNAJC3, G6PD, RBBP7, ARPC3, GOT2, TSN, PFAS, PCNT, ABHD17B, KRT9, SYNCRIP, PKM, KRT33B, FBLN1, CTSD, ADSL, DCTPP1, IPO7, RPL29, PSPH, CD109, PYGL, RPS3, PSMB9, HYDIN, PPT2, KARS1, USP5, PLOD3, PCNA, RPS8, DSG1, CCT3, HSP90AB1, PFKP

Column: ml8b00191_si_002.xlsx-ABC101_10_µM_vs_CM_Rep_1-symbol
Caption: ml8b00191_si_002.xlsx
Genes (169): HNRNPK, PSMB2, CES2, TUBA4A, LYPLA2, PREPL, H1-2, TGFBI, PRCP, LGALS3BP, MBTPS1, SRSF4, AZGP1, APEH, PCNA, SRSF3, KRT1, PZP, RPL3, GPI, AKR1C3, RPL7A, CLEC11A, GAPDH, ACOT2, RBBP9, KRT9, TUBB, COL6A1, KRT35, ABHD14B, RPL5, PPME1, NME1, PLD3, LDHA, NOTUM, HTRA1, A2M, PAM, KRT32, NCEH1, LIPC, KRT13, ABHD14A, OVCA2, SNRPB, SYNCRIP, CLSTN1, CPVL, ABHD10, QSOX1, PCSK9, KRT10, CTSA, ISOC1, NUCLEOLIN, KRT2, DPP8, KRT86, RPL4, ACACA, PPT2, FASN, EEF1A1, SRSF2, KRT81, BCHE, GSTO1, KLK6, TIMP1, IAH1, ABHD11, CD9, PSMB5, AFMID, TUBB4B, YWHAQ, H1-5, GDI2, RPL6, PRDX1, MCCC1, SEC23IP, TPP2, F2, SRSF7, VTN, LDHB, GLA, DSP, PC, DPP7, PSMA6, ALB, PSMB1, KRT36, KRT6A, KRT83, H1-4, KRT82, TFRC, KRT3, SNRNP70, PEBP1, ACTB, ACHE, KRT17, ESD, TPI1, PAFAH1B3, UBA1, ACTN4, DPP4, DPP9, PSMB7, SFN, PFN1, FGF19, PREP, PPIA, FAP, HLA-C, TP53I3, PGD, ACTA1, KRT33B, PLA2G15, B2M, SLC16A3, PGAM1, PLA1A, KRT33A, LIPA, LYPLA1, PSMB8, EEF2, GGH, CD81, YWHAZ, SRRM1, GSTP1, ENO1, C1RL, CFL1, PKM, SEMA3A, CEMIP, KRT5, KRT14, H1-3, HSP90AB1, APP, TUBA1A, SNRPN, CTSC, PCCA, PRSS22, LYPLAL1, KRT31, HSP90AA1, PAFAH1B2, PARK7, KRT85, KRT16, THBS1, BTD, FUCA2, TRA2B

Column: ml8b00191_si_002.xlsx-ABC101_10_µM_vs_CM_Rep_2-symbol
Caption: ml8b00191_si_002.xlsx
Genes (103): CFL1, LDHA, CPVL, PFN1, ABHD11, ISOC1, SLC1A5, PKM, KRT10, LYPLA2, NCEH1, UBA52, ENO1, QSOX1, EEF1G, FAP, FASN, PLA2G15, NME2, TIMP1, PRDX1, KLK6, AFMID, OVCA2, PREPL, UBC, FGF19, TUBB4B, AKR1C3, TPI1, PPIB, PZP, C1RL, ALB, KRT6A, PSMB8, HSPA8, LYPLA1, BTD, KRT5, SERPINA1, LYPLAL1, PPT2, SLC16A3, CTNND1, GSTO1, THBS1, ACTA1, PPME1, ABHD10, TUBB3, NOTUM, PSMB1, A2M, AZGP1, BCHE, SCG2, DPP9, LGALS3BP, PSMB5, PREP, SEMA3A, RBBP9, PAFAH1B2, PLA1A, HTRA1, TUBB, RPS27A, TUBA1A, YWHAQ, ESD, KRT9, APEH, AFP, GAPDH, ABHD14B, PRSS1, PPIA, ACOT2, KRT1, YWHAZ, LIPC, KRT16, PRSS2, TUBA4A, NME1, TGFBI, BSG, RPL6, GSTP1, KRT2, EEF1A1, PSMB2, YWHAB, ACTB, PRCP, SERPINI1, PARK7, PSMA6, PAFAH1B3, IAH1, ACTA2, DPP7

Column: ml8b00191_si_002.xlsx-ABC99_10_µM_vs_cells_Rep_1-symbol
Caption: ml8b00191_si_002.xlsx
Genes (204): LIPE, TRAP1, HADHA, SCCPDH, RPS3, DDX39A, DDX5, H2AC25, KRT77, HNRNPK, HSD17B12, GSTP1, NPM1, ALDH18A1, CES2, TUBB3, TPP2, MTHFD1, DSP, SLC1A5, PRDX3, DIAPH1, ABHD17A, CPVL, ABHD2, H2BC13, ABHD10, KRT17, TUBB, HNRNPC, UBA1, RPLP2, HNRNPL, NOTUM, GSTO1, RPL4, PTGR2, KRT2, PREPL, H2BC18, KRT71, NONO, RPLP0, EEF2, SHMT2, MCCC1, HNRNPA2B1, RPL24, ECHS1, ILF3, ACTBL2, FLNA, PRCP, RPL32, HSP90B1, KLK6, HNRNPDL, H2BC14, KRT9, TEX30, FAAH, ABHD11, PKM, PNPLA6, RPS16, NNT, LDHA, SLC25A3, RPL13, XRCC5, LYPLAL1, CCT4, CES1, PSMB1, PSMB7, VDAC2, PSMB8, PANK4, ACOT2, HNRNPH1, MYH9, HSP90AA1, NCEH1, ABHD13, EIF4A1, KRT18, TUBA1A, LYPLA1, KRT14, DDX17, DDX3Y, PAFAH1B2, PDIA3, INF2, MDH2, RBM39, HSD17B8, KRT6A, PFN1, HSP90AB1, H1-5, DDX21, RBBP9, H1-3, PSMB2, PSMB6, ACACA, LRPPRC, EEF1A1, HSPA8, ILF2, TRIM28, KRT73, ALDH2, VIM, HSPD1, DPP8, H2BC12L, ACTA1, PAFAH2, HNRNPM, FAAH2, PSMB4, ABHD3, PLEC, FASN, PREP, PNPLA4, HNRNPD, GDI2, JUP, PPME1, AKR1C2, PARL, DHX9, CTSA, KRT74, CPT1A, AIG1, PAFAH1B3, ACTA2, HNRNPF, PCCA, SLC25A5, ABHD16A, PC, TPI1, DDX3X, BTD, ACAT1, KRT5, KRT16, HSD17B10, H1-4, ENO1, TUBA4A, KRT10, DHRS1, KRT8, H1-2, HNRNPA1, DPP9, LIPC, CLTC, DPP4, HNRNPR, MCM2, AKR1C1, GAPDH, ABHD17C, ACTN4, AFMID, APEH, LYPLA2, ACTB, SF1, SLC16A1, DPP7, PNPLA8, KRT78, ANXA2, PPT2, LIPA, PSMB5, ABHD6, ALB, KRT72, OVCA2, ABHD12, PLA2G15, H4C16, ABHD17B, KRT1, TUBB4B, PSMA6, SLC16A3, ESD, GTF2I, ABHD4, HNRNPU, DAGLB, AKR1C3, SCPEP1, SLC25A6

Column: ml8b00191_si_002.xlsx-ABC99_10_µM_vs_cells_Rep_2-symbol
Caption: ml8b00191_si_002.xlsx
Genes (250): GSTO1, SNX27, VDAC3, HSP90AB1, ATP2A2, PSAT1, SCCPDH, RPL18A, MCCC1, KRT14, H1-2, PSMB4, H2BC14, RPL15, PKM, LDHA, RPL3, TPP2, KRT5, PARP16, ABHD6, NIPSNAP1, ABHD17A, H2BC18, DDHD2, PNPLA4, ALDH1B1, LYPLA1, TPI1, HNRNPM, DHRS1, KHSRP, HSPA9, RANBP2, EEF1A1, UBC, VDAC2, RPS5, SRSF3, DPP7, ACTN4, PNPLA3, LYPLAL1, UBA1, AKR1C1, EIF5A2, OAT, MCM6, PAFAH1B3, TUBA1A, DDX39A, ERP44, PCCA, SLC25A5, PREPL, TEX30, ISOC2, LIPC, CES1, NNT, HADHA, PGK1, ACOT2, CLTC, HSP90AA1, SGPL1, BCAP31, UGT1A5, KRT9, SLC1A5, ACTA1, SLC3A2, FASN, EIF5AL1, BCHE, CLIC1, LIPA, GSTP1, ABHD13, PAFAH2, PEBP1, ABHD17B, KRT19, RPS2, HNRNPD, LIPE, HSPA5, KRT10, H2BC26, H1-3, SLC27A2, ACTN1, HSPA8, LYPLA2, ESD, DPP9, H2AC25, APEH, HNRNPDL, DPP8, H2BC21, HACD3, CSE1L, H2BC13, SLC16A3, MECR, SHMT2, GANAB, ZMPSTE24, DDX39B, PC, KRT18, PPIA, PRSS2, RBBP6, PFN1, LDHB, ABHD2, H4C16, RPS3A, CTSA, ALB, H2BC12L, HNRNPU, KLK6, ATP1A1, ACHE, RAN, NCEH1, UGT1A3, MATR3, PSMB8, PLA2G15, HNRNPL, HADH, KRT2, RACK1, ANXA2, SUDS3, RPL32, PRDX3, RPL12, HNRNPK, SLC25A3, RBBP9, PPME1, ACACA, RPL27A, UBA52, XRCC6, BTD, PRCP, RPS27A, ABHD11, TRIP4, EEF2, PTGR3, PPARG, PNPLA6, ABHD12B, PSMA6, HNRNPA2B1, IAH1, ALDH2, ABHD14B, SRSF7, PARL, TM9SF2, RPN1, ABHD16A, HDHD3, ENO1, SRSF11, RPL4, SERAC1, ABHD10, SRSF4, DAGLB, CES2, ATP5F1A, PSMB2, STT3A, PTGR2, GHITM, ECHS1, CPT1A, ABHD4, CCT8, SLC25A6, PAFAH1B2, NOTUM, SLC2A3, ZCCHC17, MDH2, TFRC, FAAH2, SFPQ, ATP5F1B, P4HB, PNPLA8, PABPC1, ACAT1, PSMB1, EEF1A2, ABHD12, ACTB, OVCA2, AFMID, HSP90B1, NONO, PSMB7, TUBB, HSPD1, PRDX6, GAPDH, RPL39, TP53I3, CES3, CPT2, EIF4A1, PPT2, LRPPRC, PDIA3, KRT8, TUBA4A, DPP4, HSD17B12, NPM1, DHX9, AKR1C3, GDI2, SRSF6, PSMB5, FAAH, HNRNPH1, H1-5, H1-4, SLC2A1, AIG1, HSD17B10, ABHD3, ABHD17C, CPVL, KRT1, HLCS, SURF4, PREP, SCPEP1, GATD3, PRSS1

Column: ml8b00191_si_002.xlsx-ABC99_0_5_µM_vs_cells_Rep_1-symbol
Caption: ml8b00191_si_002.xlsx
Genes (149): TPP2, HADHA, TUBB4B, LYPLA1, DPP9, DDX39B, SURF4, ABHD2, OVCA2, PARL, PRCP, HSD17B12, ABHD17C, PAFAH1B2, H4C16, PRSS1, ABHD16A, KRT16, RBMXL1, TUBA1A, SLC25A3, KRT10, RPL6, SLC1A5, H1-2, PANK4, PAFAH1B3, ABHD11, RPL23, FAAH, H2BC13, CES2, DPP8, INF2, EEF2, H1-4, KRT8, H1-3, ACTN4, PRSS2, PPME1, KRT14, AIG1, PNPLA6, KRT2, ABHD17A, SLC16A3, GAPDH, AFMID, CPVL, ABHD12, KRT19, LIPC, ISOC2, LIPA, H2BC12L, ACTB, PSMB2, GSTP1, RPS3, PAFAH2, HSPA8, AKR1C3, KRT6A, MDN1, H2AC25, KRT1, PSMB7, SCCPDH, FASN, TUBA4A, LYPLA2, DPP7, PC, TEX30, HNRNPK, ABHD12B, ZMPSTE24, DDX21, ACOT2, PSMB1, PPT2, SNRPD1, TUBA8, PSMB5, ABHD6, DIAPH1, DDX39A, CPT1A, NCEH1, PLA2G15, CTSA, ABHD17B, KRT9, PNPLA8, H2BC21, SLC25A5, MCCC1, KRT18, KRT4, NPM1, ECHS1, HNRNPF, APEH, PSMA6, PSMB8, ABHD13, BTD, SCPEP1, H2BC14, IAH1, RPL4, MDH2, KLK6, PCCA, GHITM, RPS16, TUBB3, ACAT1, ALDH2, ABHD3, CES1, TUBB, HNRNPH3, ACACA, PPIA, PREPL, NOTUM, DHRS1, GSTO1, ESD, ACADVL, HSD17B10, PREP, OAT, SHMT2, LYPLAL1, CES3, RBMX, HNRNPR, PNPLA4, EEF1A1, DPP4, ABHD10, PFN1, HSPD1, H2BC18, DAGLB, PTGR2

Column: ml8b00191_si_002.xlsx-ABC99_0_5_µM_vs_cells_Rep_2-symbol
Caption: ml8b00191_si_002.xlsx
Genes (349): RPS9, PDIA3, ENO1, XRCC6, RPS3A, H2BC14, GDI2, ACAA2, MT-CO1, H2AZ2, DDX39B, OAT, ABHD17A, RPN2, CCNK, DAGLB, CFL1, OVCA2, GATD3, HNRNPU, HSD17B10, TRIO, ZMPSTE24, PREPL, CCT8, ACHE, PFN1, PPP1CA, PRDX3, UBA1, DPP4, PCCA, ECHS1, ATP5F1A, TPI1, ABHD17C, YLPM1, PRDX6, RPLP0, LYPLAL1, DPP9, ILF3, ATP2A2, AFMID, PSAT1, DHX9, LDHA, SYNCRIP, PRDX2, HNRNPAB, SLC2A1, TUBA4A, PDIA4, HNRNPD, CTSC, SGPL1, ALB, VIM, CLTC, ACACA, HNRNPA1L2, DHRS1, EIF5A2, MCCC1, RPL5, TMPO, RACK1, SFPQ, H1-3, PLA2G15, H2BC21, PARP16, STT3A, PPP1CC, CES3, ABHD17B, H2BC26, HNRNPK, STT3B, SF1, PNPLA8, AK2, DARS1, ABHD13, CCT2, KRT9, HNRNPR, RPL6, KRT19, RPS27A, PSMB5, RPS3, NUDT8, EEF1A1, KPNB1, EIF5AL1, RBMX, HACL2, DPP8, KRT18, HNRNPUL1, TECR, UGT1A3, HNRNPUL2, DLD, RPN1, SNX27, ACAT1, RPS4X, LIPA, PRCP, ACTA1, HNRNPL, SND1, BTD, SLC25A20, KRT8, KHSRP, ACTBL2, MACROH2A1, HDHD3, HADH, ALG1, UQCRC1, PSMB1, SIAE, CTSA, POLR2A, SLC16A1, EEF1A2, SLC16A3, SCPEP1, DHX15, CPT2, HSPD1, ABL1, HSP90AA1, PAFAH2, FASN, ABHD14B, AIG1, CD81, VDAC2, KRT10, PRDX1, HNRNPA1, XRCC5, ABHD3, ERP44, EEF2, ACTN4, INF2, EEF1G, AKR1C1, HNRNPA2B1, OSTC, GAPDH, DIAPH1, DPP7, RAN, HNRNPM, IPO5, NOTUM, AKR1C3, ESYT1, VIL1, ABHD12, LIPC, CCT5, SNRNP200, PAFAH1B2, TFRC, PC, SLC3A2, PTBP1, ALDH1B1, CES1, TEX30, H2BC12L, VDAC3, H1-2, APEH, SHMT2, MTHFD1, SLC17A9, ABHD11, ESD, PCBP1, TP53I3, PGAP1, CTSD, ATIC, EIF4A3, NNT, ABHD4, PSMB7, XPO1, VCP, CEPT1, ABHD12B, ANXA2, HNRNPDL, PSMB4, YWHAQ, ACACB, MT-CO2, KRT2, MYADM, ABHD16A, PPARG, DDHD1, ACTB, EIF4A1, TUBA1A, GSTP1, ACAD11, LYPLA2, PSMB8, TM9SF2, H2BC13, HNRNPH1, CTNNB1, H2BC18, HSPA9, SF3B3, SERAC1, LBR, SRRM2, SLC1A5, RPL12, GSTO1, PANK4, YWHAE, PA2G4, CES2, ATP1A1, ABHD2, CSE1L, TM9SF3, DDB1, HSD17B12, PTGR2, HNRNPC, MECR, DYNLL2, RBM39, H4C16, BCHE, CCT3, ATP5F1B, ALDOA, H2AC25, CLIC1, NPM1, TRIM28, SOAT1, PPT2, RBBP9, DYNLL1, HSP90B1, ZCCHC17, PNPLA4, RPL3, WASF2, TUFM, PKM, RPL27A, SLC25A6, FAAH2, TPP2, RBMXL1, PAFAH1B3, ACTN1, HSP90AB1, ITPR2, PPP1CB, SURF4, CD9, LONP1, MDH2, DDX5, LYPLA1, ARPC3, ALDH2, P4HB, PNPLA6, SLC25A5, LRPPRC, WFS1, ABHD6, PPIA, PSMA6, SLC2A3, GOT2, MCCC2, PPME1, H1-4, MYH9, SLC25A3, SLC27A2, RPS5, ABHD10, CPT1A, TUBB, RPL4, CPVL, RPSA2, PARL, HSPA5, PNPLA7, AHCY, MCM3, KRT1, GANAB, HADHA, SMARCA5, LIPE, RPL15, MTCH2, ISOC2, GLS, KLK6, PREP, IMMT, HSPA8, KRT5, DHRS4, PABPC1, PEBP1, H2AZ1, UBA52, PSMB2, ACADVL, KRT6A, LDHB, ACOT7, FUS, FAAH, PTGR3, MCM6, ATP6V0C, NCEH1, DDHD2, ACOT2, IAH1, GHITM, DDX21, SCCPDH, CCT4

Column: ml8b00191_si_002.xlsx-ABC101_10_µM_vs_cells_Rep_1-symbol
Caption: ml8b00191_si_002.xlsx
Genes (261): PANK4, ABHD12, CTNNB1, PNPLA6, DDX39B, KRT6A, RPL24, ATP5F1B, PRCP, RPL23, RPS3, KRT19, ALDH2, KRT10, RPLP2, ABHD16A, GSTK1, RPL10, GSTP1, GAPDH, RPL32, PSMB4, TUBA4A, CES1, AIG1, LIPC, H2AC1, ABHD3, PAFAH2, NME1, ARF3, HNRNPA2B1, CRLF1, ACTA2, RPL7, ACTA1, FAAH, PPT2, RPS16, RPL18A, SLC25A3, GHITM, H2BC26, ACTN4, KLK6, LGALS1, PCCA, PFN1, ATP1A1, KRT2, RPL18, GSTO1, ADK, BTD, KRT13, TUBA8, SNRPD3, PARL, H2BC18, FASN, RPL14, KRT1, PPME1, OAT, CTSC, PSMA6, HNRNPM, H3C12, SLC25A5, MCCC1, KRT5, ACACA, PSMB1, H2AC17, SNX27, PCBP1, CES2, H2AJ, RPL36, PPIB, TUBB4B, DDX21, ARF1, MDH2, TUBB, H2BC21, RPS4X, H3-4, SRSF7, RPL4, PDIA3, PKM, DDX3X, ACADVL, HNRNPA1, AKR1C3, ABHD2, TUBB3, AK2, ABHD10, SCCPDH, KRT16, RBBP9, ABHD6, ENO1, RBM14, PTGR2, KRT9, CFL1, LYPLA2, HSD17B10, ABHD11, PTBP1, RPL37A, HSP90AB1, RPL12, RPL3, HNRNPD, LYPLAL1, DHRS4, ABHD13, PSMB2, ABHD4, PAFAH1B3, ACAT1, SLC7A5, TAGLN2, RPS19, DPP8, RPL7A, ILF3, ATP5PO, FLT1, PLA2G15, DHX9, PC, LYPLA1, PARK7, FKBP11, PSMB8, NEFH, ABHD17B, SF3B5, ACTBL2, RPSA2, DPP4, PRDX3, PRDX4, RBM39, HADHA, RHOC, ISOC2, HSPA9, DPP7, DAGLB, ARF4, HSPA8, LDHB, CLIC1, ALB, PSMB6, RAB7A, RPLP1, PRSS3, TPP2, PNPLA4, RPL23A, PAFAH1B2, HSPE1, DDX5, RPS17, HNRNPF, HNRNPU, NCEH1, RPL27A, TPI1, HSPD1, DHRS1, PNPLA8, RHOA, H1-4, PREPL, H2BC14, RPL6, H1-5, LIPA, SHMT2, TEX30, DDX39A, HNRNPH3, ECHS1, MIF, LIPE, DDX3Y, RPL22, H1-2, CES3, PRDX1, HNRNPK, ABHD17A, TUBA1A, PREP, ACTB, SCPEP1, PSMB5, KRT8, DPP9, ACOT2, PGAP1, H2BC13, SRRM2, RPL17, RPS9, SLC1A5, PPIA, EIF4A1, CPVL, SLC16A3, HNRNPC, HBA2, H2AC20, H2AZ1, ATP5F1A, RPL26, ABHD17C, HSD17B12, VDAC2, PCBP2, H4C16, HSP90B1, RPL30, NONO, SRSF11, EEF2, APEH, RPL13, ESD, HSPA5, AFMID, RACK1, H2AZ2, GOT2, RPS2, TP53I3, LDHA, RPS12, SLC25A6, FLNA, RPS8, EEF1A1, NOTUM, NUCLEOLIN, VIM, OVCA2, H1-3, KRT18, EEF1G, CPT1A, HNRNPH1, BCHE, CTSA

Column: ml8b00191_si_002.xlsx-ABC101_10_µM_vs_cells_Rep_2-symbol
Caption: ml8b00191_si_002.xlsx
Genes (255): ABHD11, ANXA2, DPP9, PNPLA7, GATD3, PSMB2, DPP4, ABHD12B, SURF4, ISOC2, RPL15, NCEH1, DHRS1, UGT1A3, ATP2A2, OAT, HNRNPD, PPT2, STT3A, HSP90B1, PSMB4, ACOT2, XRCC5, RPN2, POLR2A, HNRNPA2B1, PLA2G15, RPLP0, KLK6, SCCPDH, ALDH2, ABHD17B, SND1, FASN, DPP8, CTSD, DDX21, PTGR3, SGPL1, ABHD4, HNRNPA1, KRT2, SLC2A1, ACACA, HNRNPF, RPS27A, NUCLEOLIN, ATP5F1A, PARL, RPL6, MYH9, ECHS1, HNRNPUL2, FLNA, HSD17B12, STT3B, IVD, PNPLA4, PCCA, TPI1, DPP7, DSP, ACTA1, XRCC6, KRT18, PSMB7, PSMB8, TPP2, EEF2, ATP1A1, ATP5F1B, ABHD16A, HSD17B11, RPL27A, HADHA, LDHB, PANK4, VDAC2, SF1, AIG1, HNRNPU, RBM39, SPR, SCPEP1, PRSS2, PPME1, ACHE, ACTBL2, CPT2, TEX30, PC, H2BC12L, PLD3, ACTB, PHB2, PSMA6, KRT1, DDHD2, SOAT1, KRT10, HSD17B10, DDX39B, PDIA3, H2BC18, SFPQ, YWHAZ, PNPLA6, AKR1C3, ABHD3, TUBA4A, ALDOA, CCT4, PTGR2, KRT5, AKR1C1, SNX27, PSMB1, ABHD14B, ZMPSTE24, PSAT1, FAAH, ILF3, ACTA2, LIPE, ZCCHC17, PLA2G7, ABHD17A, PPIA, HLCS, ENO1, PPARG, HTRA2, DHX9, H2BC13, SF3B3, ABHD13, UBA52, LYPLAL1, KRT14, GHITM, GOT2, DAGLB, ACTN4, HNRNPH1, APEH, HADH, HSP90AB1, VIM, VCP, KRT9, MDH2, ABHD6, HNRNPR, LIPA, MCCC1, ALDH1B1, GDI2, PABPC1, CPT1A, HNRNPK, ALB, SLC25A6, PREP, H2BC26, TM9SF2, PEBP1, PNPLA8, BCHE, LRPPRC, AKR1C2, EIF4A1, HSPA8, HSP90AA1, PKM, CTSA, LYPLA1, SLC16A3, KRT8, TUBB, PRSS3, PGAP1, CES1, PFN1, NNT, RBBP9, GSTP1, SLC1A5, HNRNPAB, MECR, PAFAH1B3, LDHA, INF2, EIF4A3, CTSC, RPS5, RPN1, UBA1, PRDX2, EEF1A2, IAH1, GAPDH, EEF1A1, PRCP, ABHD2, FAAH2, KRT6A, CPVL, KRT19, DDX39A, GANAB, PTBP1, PSMB5, PHB1, RPL3, OVCA2, FUS, HSPA5, LIPC, CES3, HSPD1, CES2, ACTN1, ACAT1, TUBA1A, NOTUM, H4C16, YWHAE, PAFAH2, SRRM1, LYPLA2, LONP1, AFMID, PRDX3, CFL1, HNRNPC, H2BC21, H2BC14, SLC25A3, SYNCRIP, RPL32, YLPM1, ABHD17C, SLC25A5, PAFAH1B2, ABHD12, ESD, ATP6V0C, PRSS1, SHMT2, SLC3A2, ABHD10, BTD, DDX5, PREPL, PRDX1
